Paper: PMC13679361
Gene lists read by software from the paper's tables and supplementary files (Rummagene). Names were converted to human gene symbols, whatever the organism studied; row order is not kept.

Column: jem_20260506_tables2.xlsx-Sheet1-Unnamed_1
Genes (49): FAT1, PBLD, COL4A1, ST14, ATP1A1, CYFIP2, MYO6, DEPTOR, CGNL1, ANPEP, SPON2, F11R, ALDH2, SLC7A7, CA12, MMP14, COL5A2, GOT1, FAP, SLC3A1, BHMT, CDH16, CTHRC1, CRYZ, ATP5F1A, KCNJ16, ANXA2, PDZK1, SULF1, AIFM1, COL5A1, LTBP2, TNFSF10, SPATS2L, MAL, EEF1G, WWC1, KCNJ15, ANXA5, SLC16A4, TPMT, EPCAM, HNF1B, LRP2, DDR1, POSTN, IDH2, PKM, ACAA2

Column: jem_20260506_tables2.xlsx-Sheet1-Unnamed_5
Genes (50): CYP27A1, PEA15, SLAMF7, AQP9, CXCL10, LGALS9, ST14, IRF1, ALCAM, LPL, LTA4H, OLR1, GLDN, ALDH2, TREM2, ADAMDEC1, FGR, FCGR3B, IL21R, ITGAL, LDHA, ITGB2, PIM1, TYMP, BCL2A1, PKM, ANPEP, NR1H3, ANXA2, CD44, ABI3, CXCL9, WARS1, GCH1, SNX10, ITGAX, SLC39A8, PLP2, MMP9, GSTO1, UCP2, ADAM8, CEBPA, GBP1, MARCO, LIPA, FBP1, TLR8, CLEC5A, IL2RG

Column: jem_20260506_tables2.xlsx-Sheet1-Unnamed_9
Genes (49): CFHR1, SFRP1, CREG1, SLCO2B1, CCDC141, MAF, MX1, CD163, CXCL12, IGF1, AP2A2, SLC40A1, F13A1, GIMAP5, DAB2, EPAS1, SNAI2, SIGLEC1, MERTK, WWP1, FBLN5, IFI44L, FUCA1, INMT, SMAP2, NPY1R, LGMN, FMO3, NAIP, FMN1, CD209, MRC1, ME1, GPR34, CD302, GAS6, IL6ST, STAB1, ENPP2, FOLR2, CFH, LILRB5, IL2RA, ADORA3, FSTL1, MAN1A1, PDGFC, AOX1, CCDC80

Column: jem_20260506_tables2.xlsx-Sheet1-Unnamed_13
Genes (49): TREM1, SGK1, HIF1A, MSR1, CH25H, SOCS3, FAM53C, IL1B, METRNL, STX11, TNF, EGR3, PLAU, NLRP3, ATF3, KDM6B, CD83, HBEGF, DUSP5, KLF4, OSM, PRDM1, CDKN1A, RASSF5, CD14, NR4A1, PMAIP1, IVNS1ABP, CCN1, DDX3Y, CLEC9A, THBD, TRIB1, IRAK2, PLAUR, C5AR1, SLC2A3, FILIP1L, NR4A3, BCL2, ICOSLG, CLDN1, VEGFA, CCL8, EGR2, TNFSF18, CX3CR1, PTGS2, IL1RN
